Gene lists read by software from the paper's tables and supplementary files (Rummagene). Names were converted to human gene symbols, whatever the organism studied; row order is not kept.

Genes (65): ANXA2 USE1 DDX1 RAB11A SLC6A14 HSP90AB1 GOSR1 RIOK3 HSPA8 ANXA4 TPD52L3 ACTG1 TP53AIP1 C1S ARF1 RAB12 STX17 COPB2 PPP4R1 AP2S1 NTRK1 RAB5C AP3S1 VAMP2 AP1S2 COPG1 LTK ARL4D AP4S1 CCDC93 RAB23 HSP90AA1 SYT9 HSPA5 PLCH1 RAB11B STX1B ACTN1 PVR NFKBIE ACTB PTAFR MID2 RAB18 GGT1 STX19 ARL5A CNKSR1 FLT4 VIM FAN1 ATP5F1A YWHAZ YWHAQ COPA NAPG MAPK11 ANXA5 RAB10 PTPN22 UBE2V2 RPL29 HSPA1A NEK2 AP3B2
Column: mmc3.docx-0-NCBI_gene_symbol

Paper: PMC10981070
